Source: Rummagene, which extracts columns of genes from supplementary tables. Genes are given as human symbols even where the study used another organism, and not in the table's order.

Genes (22): IL17A, KITLG, CCL5, HGF, VEGFA, IL5, CXCL9, IL6, MIF, IL10, IL9, IL2, PRSS27, CCL27, CCL7, IL13, IL4, CXCL10, IL18, TNFSF10, IL7, CCL2
Column: 12885_2024_Article_12301.nxml-Table_1-Abbreviations

Paper: PMC11046808
